Paper: PMC11472712
Source: Rummagene, which extracts columns of genes from supplementary tables. Genes are given as human symbols even where the study used another organism, and not in the table's order.

Column: main.nxml-Table_3-Gene_name
Genes (5): IL10, IL4, MUC2, OCLN, TJP1
